Source: Rummagene, which extracts columns of genes from supplementary tables. Genes are given as human symbols even where the study used another organism, and not in the table's order.

Genes (8): COL17A1 COL7A1 LAMB3 LAMA3 KRT14 ITGB4 PLEC KRT5
Column: 13023_2022_2605_MOESM3_ESM.docx-0-Gene
Caption: EBS, six patients with JEB, and 52 patients with DEB. TEM was performed in 5**3**  Additional file 3. Supplementary Table 1. Mutations and clinical subtypes of EB in Taiwan

Paper: PMC9795651
